Paper: PMC8349203
Source: Rummagene, which extracts columns of genes from supplementary tables. Genes are given as human symbols even where the study used another organism, and not in the table's order.

Column: cmar-13-6005.nxml--GeneName; cmar-13-6005.nxml--Transcriptid
Caption: detected the transcriptome profiles of HGSOC tissues versus adjacent normal tissues using hisat2 software (v2.0.**4**)  Top Ten Downregulated Differentially Expressed mRNAsCD8B2IHHFGF4LCN15CDX2CCDC129DSG4CA6SOX14DBH
Genes (10): DBH, SOX14, FGF4, LCN15, ITPRID1, CDX2, IHH, CD8B2, DSG4, CA6
